Paper: PMC4660217
Source: Rummagene, which extracts columns of genes from supplementary tables. Genes are given as human symbols even where the study used another organism, and not in the table's order.

Column: ncomms9878-s4.xlsx-Foglio1-Unnamed_2
Caption: Supplementary Data 3A double filter for significant regulation, based on t-test (p<0.05) and fold-change (+/-1.5x), was applied to the 14345 genes expressed in HT-29 cells, to identify mRNAs modulated by the various microRNA silencers. The total stem genes mapped on this dataset were 122 and 246, respectively Up and Down in the Stem subtype (See online methods for further details)
Genes (71): ABCB1, AIF1L, ARHGAP23, BMP4, BMPR2, C4BPB, CBX6, CDKN2B, CDR2L, CEACAM5, CEACAM6, CHGB, CNTNAP2, CRIP1, DHRS9, DNAJB6, DPYSL3, DRD2, DSE, DSG3, DYNLT3, EPSTI1, ERCC1, FCGBP, GALNT6, HBA1, HBA2, HOXB8, HOXD10, IFI6, KLHL5, KLK6, KLK7, LEF1, MAP1LC3A, PAIP1, PALLD, PARP6, PHACTR3, PID1, PITPNC1, PMEPA1, PMP22, PRSS23, PSG1, PTPRO, RBMS1, REG4, SCD5, SCG2, SCLY, SERPINB5, SI, SLC2A12, SLC7A7, SMARCA1, SOSTDC1, SS18, SULT1A1, SULT2B1, SYP, TEAD2, TESC, TGFBI, TMEM47, TRPM6, UBE2C, UGT1A6, UGT1A8, ZC2HC1A, ZNF185

Column: ncomms9878-s3.xlsx-Foglio1-Unnamed_2
Caption: Supplementary Data 2A double filter for significant regulation, based on t-test (p< 0.05) and fold-change (+/- 1.5x), was applied to the 14345 genes expressed in HT-29 cells, to identify mRNAs modulated by the various microRNA silencers. The total stem genes mapped on this dataset were 185 and 230, respectively Up and Down in the Stem subtype (See online methods for further details)
Genes (1089): A4GALT, ABCA1, ABCG2, ABLIM3, ACACA, ACADVL, ACAT2, ACO2, ACOT13, ACOT7, ACOT9, ACSF2, ACSL1, ACSS2, ACTR6, ACVR1B, ADAM19, ADARB1, ADD3, ADGRF1, ADGRL1, ADM, ADM2, ADORA2B, ADRA2A, ADRB2, ADSS2, AEN, AIF1L, AKAP7, AKR1B10, AKR1B15, AKR1C2, AKR1C3, AKR7A3, AKR7L, ALAD, ALDH1A3, ALDH1B1, ALDH2, ALDH3A2, ALDH3B1, ALDOC, ALG3, ALKBH6, ALOX5, AMD1, AMMECR1, AMY1B, ANAPC7, ANG, ANKMY2, ANKRA2, ANKRD29, ANKRD36B, ANKS4B, ANTXR2, ANXA1, ANXA10, ANXA2, ANXA5, ARF1, ARF4, ARFGAP3, ARFGEF1, ARHGAP23, ARHGDIB, ARHGEF17, ARHGEF19, ARID5B, ARL14, ARL5B, ARL6IP4, ARL6IP5, ARMC8, ARMCX3, ARRDC3, ARRDC4, ARSL, ASF1B, ASPH, ASPHD1, ASPM, ASS1, ATF4, ATG16L1, ATOSA, ATP10B, ATP1B1, ATP2A2, ATP5PF, AUTS2, AXIN2, AXL, AZGP1, B3GALNT2, BABAM2, BAMBI, BAZ2B, BCAM, BCAP31, BCAS1, BGN, BID, BIRC3, BMP2, BMP4, BNIP2, BRI3BP, BRSK1, BTF3L4, BTG3, BUB1, BYSL, BZW1, BZW2, C1QTNF6, C4BPB, CA12, CA13, CA2, CAB39, CADPS2, CAMK2G, CAPN13, CAPN5, CAPNS1, CAPRIN2, CARHSP1, CARS1, CASP1, CASP6, CAST, CAT, CATSPER2, CAV1, CAV2, CAVIN1, CBX3, CCDC28B, CCDC71, CCL20, CCL5, CCNB1IP1, CCNE1, CCNJ, CCNYL1, CCPG1, CCS, CCT6A, CD163L1, CD44, CD59, CD63, CD82, CD83, CDC25C, CDC50B, CDCA7, CDCP1, CDHR5, CDIPT, CDK11A, CDK2, CDK20, CDK5R1, CDKN1A, CDKN1B, CDKN2A, CDS2, CDT1, CDV3, CDX2, CEACAM5, CEBPA, CEBPG, CEMIP, CENPM, CENPQ, CENPU, CEP44, CGGBP1, CHAF1B, CHCHD4, CHDH, CHMP4A, CHPF, CHSY1, CHTF18, CIAO2A, CIRBP, CKAP5, CKB, CLCF1, CLCN2, CLDN11, CLDN15, CLDND1, CLEC3A, CLIC4, CLIC5, CLK1, CLN3, CLRN3, CLYBL, CNN3, COASY, COBL, COG3, COMMD1, COMMD4, COMTD1, COPS8, CPNE1, CREB3L2, CRELD1, CRK, CRY1, CSE1L, CTBP1, CTNNAL1, CTPS1, CTSL, CTU2, CUEDC1, CUTC, CXADR, CXCL1, CXCL16, CXCL8, CXCR4, CYFIP2, CYP1B1, CYP2S1, CYP4F11, CYP4F3, DBI, DBN1, DCAF11, DCAF4, DCBLD2, DCXR, DDA1, DDIT3, DDIT4, DDX18, DDX31, DEGS1, DENND1A, DENND2B, DENND2C, DENND5B, DEPDC1, DEPTOR, DERL2, DHCR7, DHODH, DHRS3, DHRS7B, DHRS9, DIABLO, DIS3L, DKK1, DLGAP5, DMKN, DNAJB11, DNAJB6, DNAJC10, DNAJC12, DNAJC25, DNAJC3, DNM3, DNMT1, DPH2, DPP4, DPY19L1, DPY19L4, DPYSL2, DROSHA, DUS4L, DUSP14, DUSP18, DUSP5, DYNC1I1, DYNLRB1, E2F2, E2F6, E2F7, EBP, ECE2, EEF1AKMT1, EFNA1, EFNB2, EHD1, EIF2S2, EIF3CL, EIF3J, EIF4G2, EIF5, EMP1, ENC1, ENTPD4, ENTPD6, ENTREP3, EPAS1, EPHA1, EPHA10, EPHB3, EPHX4, ESAM, ETNK1, ETV5, EVI5L, EXOSC3, EXOSC6, EXPH5, F2R, F3, FABP5, FAM117B, FAM149A, FAM149B1, FAM174B, FAM86B1, FANCG, FAR2, FARP1, FBP1, FBXO28, FBXO32, FBXO45, FCHSD2, FDFT1, FDPS, FGD2, FGD3, FGF9, FGFBP1, FGFR3, FHL2, FILIP1L, FJX1, FKRP, FOSL1, FOXC1, FOXO4, FOXRED1, FRAS1, G3BP1, GABPB1, GABPB2, GAD1, GAGE12G, GAGE4, GAGE5, GALNT10, GALT, GART, GAS2L3, GATD1, GBP2, GCAT, GCLC, GCOM1, GEMIN5, GFOD1, GFPT1, GGACT, GJB1, GJB3, GJB6, GLIPR1, GLYCTK, GNA14, GNG10, GNG12, GNL3, GNPTG, GOLPH3L, GOSR2, GP1BA, GPATCH4, GPHRB, GPX8, GRB10, GRB7, GRIP2, GRTP1, GTF2H5, GTPBP4, GTPBP8, H2AC6, H2BC11, H2BC12, H2BC21, H2BC5, HACL2, HAGHL, HAUS1, HDHD2, HDHD3, HEATR1, HECTD3, HELLS, HEPH, HERPUD1, HES6, HHLA2, HK1, HK2, HKDC1, HLA-DMB, HMGB3, HMGCS1, HNF1B, HNRNPUL1, HNRNPUL2, HOPX, HOXA11, HOXA3, HOXB5, HOXB6, HOXB7, HOXB8, HSD17B10, HSD17B11, HSP90AA1, HSPA1A, HSPA1B, HSPA5, HSPA8, HSPA9, HSPB1, HSPE1, ICA1, ID1, IDH1, IDH3G, IDI1, IDS, IER5L, IFFO2, IFNAR2, IFNGR1, IFRD1, IFT74, IGFLR1, IL1RN, IL36RN, INCENP, INPP1, INPP4B, INPPL1, INSIG1, INSIG2, INTS8, INTU, IQGAP2, IRS2, ISCA1, ITGA1, ITGA6, ITGB1, ITPKA, ITPRID2, JADE1, JAG1, JAK1, JDP2, JUND, KANSL1, KBTBD11, KCNJ10, KCNK1, KCNK6, KHNYN, KIF11, KIF12, KIF24, KIF5B, KIFC1, KLF10, KLF15, KLF4, KLHL12, KLHL21, KLHL35, KLHL5, KLK3, KLK6, KPTN, KRT17, KRT20, KRT80, LAMA3, LAMC2, LARP1B, LARP6, LAT, LATS2, LCN2, LGALS4, LGMN, LIG1, LIMCH1, LIME1, LIMS2, LIN54, LMO2, LPAR2, LRRC20, LRRC31, LRRC45, LSM3, LSS, LYAR, LYN, LYPD6B, MAFB, MAGED1, MAK16, MAOA, MAP2K3, MAP3K1, MAP3K14, MAP3K6, MAP6D1, MARCHF7, MARS2, MASTL, MAT2A, MBLAC2, MBNL2, MBOAT7, MCM2, MCM4, MCM6, MED31, MEIS2, MELK, MEST, METRNL, METTL1, MEX3B, MGAT2, MGAT4B, MGLL, MIA, MID1IP1, MINDY1, MLF1, MLPH, MMAB, MMP7, MOB3B, MOB3C, MRE11, MRI1, MRPS12, MRRF, MSANTD4, MSI2, MSLN, MT1G, MTAP, MTCP1, MTM1, MTSS1, MUC1, MUC13, MUC17, MUC5AC, MVK, MXD3, MXD4, MYADM, MYC, MYD88, MYOF, NABP1, NADSYN1, NAMPT, NAP1L1, NASP, NBPF20, NCAPD2, NCAPD3, NCAPG, NCAPG2, NCBP2, NCKAP1, NCKAP5L, NCOA7, NDC80, NDRG3, NDUFB6, NEB, NECTIN3, NEDD4L, NEK6, NEK8, NET1, NEURL3, NFKBIB, NFKBIE, NFX1, NGRN, NIBAN1, NIFK, NKD2, NKIRAS1, NMD3, NOC3L, NOLC1, NOMO3, NOP16, NOP2, NOP56, NR1H3, NR2F1, NRAS, NRP1, NRSN2, NSMCE2, NSMF, NSUN3, NT5DC3, NTSR1, NUDT1, NUDT2, NUF2, NUFIP1, NUP205, NUP35, NXT1, NYNRIN, OAZ2, OIP5, ONECUT2, OSBPL8, OSGIN1, OTUD1, OTUD5, OTX1, OXSR1, PABPC1L, PABPC3, PAFAH1B3, PAK1IP1, PAM, PAQR5, PAQR8, PARP16, PASK, PCED1B, PCGF2, PCK2, PCNX2, PCOLCE2, PDE9A, PDGFA, PDGFB, PDGFC, PDLIM5, PECR, PELI2, PFKFB3, PFKFB4, PGAM1, PGAM4, PGGHG, PGM3, PHF13, PHIP, PHLDA1, PHLDA2, PHLPP2, PHYKPL, PIGM, PIGW, PIGZ, PIH1D1, PIM2, PIWIL4, PKDCC, PKM, PKN3, PLAGL2, PLAUR, PLCE1, PLEKHG1, PLIN2, PLIN3, PLXNA1, PLXNA2, PMEPA1, PMM1, PNKD, PNO1, POLA1, POLD1, POLG, POLR1B, POLR1C, POLR1G, POT1, PPFIBP1, PPFIBP2, PPIC, PPL, PPM1H, PPP1R13L, PPP1R15A, PPRC1, PPTC7, PRCP, PRDM8, PRDX5, PREB, PRIM1, PRKAA1, PRKAG2, PRKCE, PRMT1, PRMT6, PROS1, PRR13, PRSS1, PRSS2, PRSS23, PRSS3, PSIP1, PSMA2, PSMA3, PSMD13, PSMD3, PSMD9, PSPH, PTGS2, PTMS, PTPN13, PTPN20, PXN, PXYLP1, PYCARD, PYCR1, PYM1, QPRT, QTRT2, RAB11FIP5, RAB20, RAB6A, RAB7B, RAB8B, RACGAP1, RAD21, RAET1L, RAMAC, RAP1GAP, RARRES2, RASL11A, RAVER2, RBBP4, RBCK1, RBM4, RCAN1, RDH10, RDH11, RDH13, REC8, REEP4, REN, REPS2, RETSAT, RFC3, RFX5, RFXAP, RGS16, RHBDL1, RHOU, RINL, RIOK1, RIOK2, RIOK3, RIPK3, RNASE4, RNASEH2A, RND3, RNF103, RNF128, RNF144B, RNF181, RNF187, RNF24, RNF4, RNF41, RNFT2, RPA1, RPH3AL, RPL13A, RPL28, RPL29, RPP40, RPRD2, RPS15, RPS29, RRM2, RRP12, RRP15, RRP1B, RRP8, RRS1, RSL1D1, S100A4, SAC3D1, SAP30, SAP30L, SASH1, SAT1, SBK1, SCEL, SDAD1, SDCBP2, SEC11C, SEC23B, SEC24D, SEC61A1, SEL1L3, SELENOS, SELENOW, SEMA3A, SEMA4D, SERPINA1, SERPINB8, SEZ6L2, SGK1, SH2B1, SH3BGRL2, SH3PXD2A, SH3TC1, SIDT2, SIPA1L2, SIRPA, SIRT7, SIVA1, SKP2, SLC11A2, SLC16A3, SLC20A1, SLC23A3, SLC25A1, SLC25A19, SLC25A22, SLC25A24, SLC26A6, SLC27A3, SLC27A5, SLC2A6, SLC30A1, SLC33A1, SLC35F5, SLC38A2, SLC40A1, SLC41A2, SLC44A4, SLC46A3, SLC4A7, SLC5A1, SLC67A1, SLC7A5, SLC7A6, SLC7A9, SLC8A2, SLC9A1, SLC9A2, SLC9D1, SLCO4A1, SLK, SMAD3, SMAP1, SNAP23, SNTB1, SOCS5, SOD1, SORL1, SOSTDC1, SOWAHA, SPAG1, SPAG4, SPATA2, SPC25, SPDEF, SPINK1, SPIRE1, SPOPL, SPPL2A, SPSB3, SPTBN1, SQLE, SQSTM1, SREBF1, SRM, SRPRB, SRSF8, SRXN1, SSR1, SSR2, ST3GAL1, ST3GAL4, ST6GALNAC4, STK39, STMN1, STMN3, STX19, STX1A, STX2, SUGT1, SULT1A1, SUOX, SYT13, SYTL1, SYTL2, TACC1, TACSTD2, TAF1A, TANK, TAOK1, TBC1D19, TBC1D31, TBCCD1, TBX10, TBXAS1, TCEA1, TCIRG1, TCN1, TCTN1, TFAP2A, TFAP2C, TFB2M, TFF2, TFF3, TGFBI, TGFBRAP1, TH, THBS1, TIMM10B, TIMM8A, TIMP2, TIPARP, TIPE1, TJP1, TLE1, TLE4, TLNRD1, TM2D3, TM7SF2, TMEM101, TMEM107, TMEM131L, TMEM135, TMEM139, TMEM150A, TMEM158, TMEM170A, TMEM187, TMEM192, TMEM39A, TMEM41A, TMEM43, TMEM80, TMEM91, TMPRSS2, TNFAIP8, TNFRSF21, TNNT1, TNPO1, TOMM34, TP53I3, TPD52L1, TPX2, TRAF3IP2, TRAM2, TRAPPC9, TRERF1, TRIM15, TRIM2, TRIM27, TRIM29, TRIM38, TRIM54, TRIOBP, TRNP1, TRNT1, TROAP, TSC22D1, TSLIG3A, TSPAN3, TSR1, TTC13, TTC14, TTC23, TTC32, TTC4, TTPAL, TUBB2B, TUBGCP3, TVP23B, TWF1, TWSG1, TXNRD1, UBA1, UBASH3B, UBE2D2, UBE2M, UBIAD1, UBL4A, UFM1, UFSP1, UGDH, UGT1A6, UGT8, ULK1, UNG, UPF2, UPK3B, UPP1, UQCR10, URB2, USH1C, USP47, USP5, USP6NL, UTP14A, UTS2B, VCL, VGF, VGLL1, VPS26A, VRK3, VSIG2, WARS1, WASL, WDR43, WDR54, WNK4, WNT10A, WNT11, WSB1, XPOT, XPR1, XRCC1, YEATS4, YIF1B, YME1L1, YPEL3, YRDC, ZBTB8A, ZCCHC8, ZDHHC11, ZFP36, ZFP36L2, ZFYVE19, ZIC2, ZMAT3, ZMYM3, ZMYND8, ZNF200, ZNF202, ZNF213, ZNF232, ZNF239, ZNF26, ZNF318, ZNF485, ZNF503, ZNF524, ZNF565, ZNF581, ZNF611, ZNF655, ZNF682, ZNF696, ZNF776, ZNF783, ZNF784, ZNF821, ZNHIT6, ZPR1, ZSWIM4

Column: ncomms9878-s5.xlsx-Foglio1-Unnamed_2
Caption: Supplementary Data 4A double filter for significant regulation, based on t-test (p< 0.05) and fold-change (+/-1.5x), was applied to the 14927 genes expressed in SW403 cells, to identify mRNAs modulated by the various microRNA silencers. The total stem genes mapped on this dataset were 114 and 245 , respectively Up and Down in the Stem subtype (See online methods for further details)
Genes (145): A1CF, ACOT1, ACOT4, ADA2, AGR2, AGR3, ALKBH1, ANG, ANGEL1, ANO1, ARHGAP22, ARL14, ART3, AVL9, AXIN2, BBS2, BCKDHB, BCL11A, CALB2, CAMK1D, CASP1, CBR4, CCDC88C, CCNB1IP1, CDCA4, CDK6, CEACAM6, CENPF, CEP135, CHRNA7, CKB, CLDN2, CNIH1, COL28A1, COL5A1, CTSV, CUL5, CXCR4, D2HGDH, DEGS1, DLST, DMKN, DSG3, EIF5, ENPP4, EPHB1, ESD, F5, FAM3D, FHOD3, FKBP3, FOXD2, FOXQ1, GAD1, GNG4, GSDMB, HNMT, HOPX, HOXB8, HPSE, HSD17B2, IFI6, IQCK, IRAK1BP1, KRT6B, LANCL1, LARP4B, LCN15, LCN2, LRRC49, LTN1, LYZ, MGST1, MME, MOCS1, MPI, MSLN, N4BP2L2, NECTIN3, NEDD4, NETO2, NGDN, NIN, NKD1, NR2F1, NR5A2, NUDT13, OAS3, OPN3, OXR1, PABPC1L, PARP2, PCNT, PGGHG, PHACTR2, PHF10, PIAS2, PIGV, PILRB, PLAC8, PLEKHG6, PON3, PPP2R3C, PRODH, PSD3, PSG4, PSMA6, PSME1, PTPRO, RASAL2, REG4, RET, RFFL, RNASE4, RPL36AL, RPS6KA2, RSU1, S100A9, SAMD14, SAMD3, SCYL1, SELENOM, SERPINB5, SERPINE2, SLC45A4, SLPI, SMAD5, SOX2, SPON1, SULT2B1, SYT13, TAF1C, TFCP2L1, TGM3, TINF2, TMEM171, TMEM200A, TRIM7, TUBA1A, UBE2G2, UBR7, WDR37, ZBTB20, ZDHHC3, ZNF22
